Paper: PMC13616334
Source: Rummagene, which extracts columns of genes from supplementary tables. Genes are given as human symbols even where the study used another organism, and not in the table's order.

Column: ADVS-9999-e78070-s003.docx-1-Gene
Genes (19): GPX1, FBXW7, NMNAT1, UPP1, ALDH3B1, DSEL, ACOT1, HEXB, B4GALT4, ACTB, SUV39H1, P4HA1, NUDT5, PRDX6, LDHA, PLOD1, ENO1, PLCE1, PPAT

Column: ADVS-9999-e78070-s003.docx-2-Gene
Genes (16): UPP1, GPX1, NMNAT1, ACOT1, P4HA1, B4GALT4, NUDT5, PLOD1, PRDX6, ALDH3B1, DSEL, HEXB, PPAT, PLCE1, LDHA, SUV39H1
